Paper: PMC5717862
Gene lists read by software from the paper's tables and supplementary files (Rummagene). Names were converted to human gene symbols, whatever the organism studied; row order is not kept.

Column: CMJ-130-2829.nxml--Genes
Caption: factor 4/5 (NTF4/5), and glyceraldehydes phosphate dehydrogenase (GAPDH), the related primers are shown in **Table 1**  Primers used for polymerase chain reaction amplificationNGFGDNFBDNFCNTFNTF3NTF4/5
Genes (5): BDNF, CNTF, GDNF, NGF, NTF3
